Source: Rummagene, which extracts columns of genes from supplementary tables. Genes are given as human symbols even where the study used another organism, and not in the table's order.

Genes (16): ATF3, NPSR1, NPY, NMUR2, IL24, JUN, ADCYAP1, GAL, NTRK3, PLA2G3, HTR2A, SST, IL4R, PTGS2, PENK, AGTR2
Column: fvets-06-00314.nxml--Gene_symbol
Caption: amputation and common to both tail amputation groups (3-days and 63-days) are shown in **Table 4**  Functional groups, subgroups, and their associated significantly (3-way ANOVA; p < 0.05) up-regulated DRG pain genes* after tail amputation in network Cluster B common to GeneCard inflammatory and neuropathic pain gene listsATF3JUNPENKSSTGALNPYADCYAP1PLA2G3PTGS2IL24HTR2AAGTR2NMUR2NPSRNTRK3IL4R

Genes (1496): CMSS1, SLC36A4, RAB37, ECHDC3, AGTRAP, SGCZ, NUDT5, STRBP, UBAP2, TRIM9, ASB9, SLC1A1, DGAT2L6, NEUROD1, COX5B, TAAR1, GPR22, LCN2, DAGLA, SLC16A10, BRINP2, GSKIP, LAYN, DOCK11, RYR2, AMIGO2, MTUS2, SOX11, CFAP36, PRDX3, KCNV1, OSBPL3, PRMT8, TAF5, KRT84, GABRE, TFPI2, FBXO43, ACAP1, NDUFB6, INPP5J, TSHZ2, RPL5, CD9, ETV1, PRICKLE2, SPINK7, MDFIC, PGR, MIDN, UROD, IGSF1, KCNK10, RAB3B, KIRREL3, GPC2, CTHRC1, ABI1, CYSLTR2, CHCHD7, CPEB2, ASS1, GABRB3, NOC4L, PARP16, GPRIN3, CHODL, RHOV, IL33R, NCEH1, KRT222, MINAR1, HSPA4, IER3, TRIM37, RAB32, HADHA, LAS1L, PGM1, FAXC, PITPNC1, IPO4, SYT1, RAB6B, SERPINB1, LPAR3, SOD2, ANK1, CHMP6, SLC36A1, BRINP1, RIC8A, TNIP1, FAM131C, CDH7, NPM2, IL24, IL12RB2, SLC16A14, CEBPZOS, CDCP1, ITGA4, GFOD1, DGAT1, CPB1, RBMX2, AKAP5, NDUFAF4, CPT1A, HYAL3, CCDC83, OCIAD2, ACVR1B, HSP90AB1, ZBTB10, NCKIPSD, UTP23, RASL11B, CSE1L, ETFA, IFNA1, LANCL1, TIMP1, GGT7, PICALM, OTOGL, LRFN3, SEC23A, ANKRD34C, MUSK, DRGX, AGO3, TMEM63B, CGA, PARD6B, ASTN1, TFE3, CSNK1E, SMYD2, CRISP1, RAP1GAP2, PRKAA2, EPYC, DOCK10, CPNE4, ACLY, KCNN1, SELP, TOX4, EEIG2, TMOD4, FAM241A, DHX29, COMMD9, HTR2C, ATP2B3, MASTL, TRMT9B, MYC, DLAT, UBASH3B, CD151, CPNE9, STK24, LCP1, RNF43, LAMP5, SLC17A6, RPN2, PLXNC1, LRRC17, TMCC1, AP4E1, ZNF425, DNAJC21, ONECUT1, HAPLN1, PIK3R3, MYRFL, FAM13A, RTN4RL1, MAP4, GNA14, NOAZFP, TLE3, ABAT, DENND2C, ZNF500, CA2, PLA2G3, CCDC158, TEX14, SYN1, PRKAR2A, MTFP1, VPS36, ARL4C, IL33, ATP6V0A4, SCN1B, DSPP, TTC39A, DHRS13, VAV2, HDAC5, NDUFS2, GLCCI1, PMAIP1, ABCD2, NPPB, TLX2, CRHR1, ORMDL3, MPHOSPH9, SLC51A, KCND3, RHOQ, PREP, ART4, KRT12, ADCYAP1, PHYHIPL, ABCB6, POU4F3, ELOVL4, WASF1, MACROD1, MACF1, GLDN, PANK1, SLC37A4, SLITRK4, RCAN3, SKIL, BCL10, PLPPR1, RTCA, KIF21A, BCAN, CACNA2D1, GCHFR, FLT3, MEF2C, KCNK1, RENBP, USP12, SEPTIN14, VSTM5, SCFD1, RGS2, RET, LIF, LAMTOR5, DDAH1, MYOZ2, SCAMP1, NOTCH4, CHD6, SHISAL1, PLP2, TRAK2, SLIT1, MARK1, CLSTN2, NTRK3, CHMP2B, SMAD1, CHRNA7, HHATL, PTPRG, OR4K17, HTR2A, RNF113A, DGKH, FETUB, LRCH4, KIFAP3, SLC10A7, P2RY14, MMP16, IBA57, LSMEM2, KCNH3, CTNNA2, NPSR1, RASEF, DEFB110, PVALB, FKBP1B, DOP1B, CALY, ARHGAP28, UCHL3, GRM8, ARG1, CA1, ORMDL1, PHOSPHO2, GLS2, PLXNB3, CSNK2A1, SNUPN, ALDH2, STON2, KBTBD8, MAP1A, CTXN2, MFSD2A, OR5D16, L3MBTL1, IL4R, GHITM, PSMA6, NPY, LYPD1, KLHDC8B, SMNDC1, MID1IP1, PLXNA2, B3GALT1, KNDC1, CCL25, PLCD4, LUZP4, NLGN4X, GALNT8, CDC42SE2, TPD52, QPCT, ADRA2A, LITAF, VDAC1, ME3, CBLN4, ANKRD29, SCN8A, ESM1, GNAO1, TMEM154, TRIM36, USH1C, MGST3, RAB6A, CASZ1, RBL1, HYCC2, NRCAM, RALGDS, ZPBP2, SGSM3, KCND2, CCL26, AVEN, PLOD2, TMEM202, LYPD6B, PDZD8, KCNS3, ARMH4, CBL, PRKX, KIF5B, SEPHS2, SPCS1, MNAT1, PDP1, ELP1, STAMBPL1, NUP43, AFF2, SIX4, MGAT2, SEPTIN4, SLC35E3, ADORA1, ANKRD26, PALMD, ECPAS, ELAPOR1, ZSWIM5, CITED2, TAF15, SLC17A7, RPE65, ATF3, ANO3, EAF2, GCLM, SUSD1, PPCS, TTL, TRPM1, KRT31, ARFGEF2, REC114, EEPD1, TXNRD1, NTF3, EFR3A, SBK1, PDZD2, ZNF414, ASTN2, PDLIM1, FAM216A, MRPL15, CDR2L, HSDL1, SOS1, RNF208, RESP18, SCRT1, FGA, DNM1, ZCCHC18, NCOA2, DENND3, TTBK1, SCN1A, VSTM2A, ZNF804A, ACBD5, JAG2, RHOF, GPR75, TMEM255A, MAP7D2, ABCB7, NIPSNAP3A, HES2, GNAQ, ZNF407, AHCY, LARP4, PNPT1, CD70, PARM1, PANX1, NXPE3, ARMCX5, TRARG1, NBAS, MUC13, DEGS2, MYO5A, ZFR2, RAB15, MAP3K13, SLC25A4, SPTLC2, CNST, KCNMB2, SCHIP1, ANO4, PRXL2A, CCT2, DNAJA4, LIPG, CLASP1, IDE, XYLT2, ATP5F1B, TTBK2, HS3ST6, CSN3, CHAC2, DYNC1I1, WNT8B, ADGRG2, CNGA1, B4GALNT1, SCN4B, GLRB, NAV1, NR3C2, INSYN1, CCDC172, ALOX12, CIT, CCT6A, KIF16B, FGFR1, HSF5, ATAD2, NAGK, TIMM23, NDUFAF6, AQP9, MARCKSL1, GABRQ, CGRRF1, TRPC4AP, ATP13A3, FRYL, AP2B1, CLDN8, FBXL16, PANX2, TPM3, BECN1, PRLR, ACTR1B, ASIC1, SEC14L2, FNBP1L, CREG2, BTG2, RGS8, LHCGR, TRIP10, EHBP1, EPRS1, PACC1, TIMM29, CACNB3, CHUK, WT1, CDK7, CNNM2, CHRDL2, NTNG1, TCF7, TMEM130, ATP5MC1, GSTO2, WWP1, AFAP1, CLRN1, TMEM38A, DENND11, ANKRD55, TMEM129, CHRNB4, EGR1, KCNK12, TUBB4A, GNA13, HIVEP2, CYTH2, ACADS, PRKCQ, ASPNAT, SYT7, UBE2W, PLD5, SEMA4D, HOXD1, NSF, DNAJC6, FKBP3, STC2, DNAH8, ERLEC1, TRAK1, ABCC5, CAB39, PDE4C, ACYP1, ENPP5, CHRNA3, ANO10, CES1, EXOC6B, RNF157, UBR3, MCTP2, TRHDE, MAOA, SNX19, KLHL42, MON1B, AMOTL2, MYOM1, CXCL8, ASB13, SHH, CPA4, CARHSP1, CACNA1A, HTR3B, DLST, SLC25A1, FRY, SERPINB2, ALG5, LYSMD2, NFYA, CORO6, PTCHD1, NF1, ITGB6, GOLM1, AP1S2, NDUFA12, ABCB9, BTBD3, SERPINB5, ZFYVE9, CAMK2D, TGFBR3, LMOD2, AMZ2, CDKN1A, TEAD4, SLC15A1, SLC26A11, SH3GLB2, HSPD1, MTMR14, ENTREP3, NOS1, AQP5, OLFM3, DEFB113, FBP1, ADAMTS19, PCYOX1L, PDK1, ASPHD2, TMEM132E, SLC29A2, UBL3, POLR1A, OTOG, FMO5, XRCC2, MAP2K1, TMC3, AMIGO1, E2F3, RASSF4, SPMIP10, TMEM141, DCAF11, MAP3K7CL, RHOBTB2, C4BPA, RNASE12, MSTN, THSD7A, IMPDH1, GRM4, EEF1E1, RAB28, NRN1, SPRY3, SFRP2, NEFH, TSTD3P, HS3ST2, CHCHD1, GLRA2, NGDN, SLC17A1, TNK2, MAN1C1, UBQLN3, TAGLN2, SEZ6, EMC9, NAALADL2, RARS1, EPN3, MYO1A, SBNO1, TIPRL, CALHM4, AGTR1, MPZL3, CDKN2C, MYO1E, CCDC6, ADAM23, ME1, HOXA3, PYGO1, NAPEPLD, MGAM, CHI3L1, GABBR2, NTNG2, CHST1, SPP1, UBR1, PNPLA1, ITM2B, LINS1, TMPRSS11A, LRFN5, SLC8B1, UGP2, MCEE, SLC25A22, ACADL, PRIM2, LGALS3, DARS2, ENPP2, STYK1, NXPH1, NCOA7, ARHGAP22, FBLL1, RCAN2, SYBU, NME7, HOXB8, NLGN1, PIGN, RMI2, GALNT14, BLOC1S6, RIMS2, POU4F2, CD1E, GFRA2, FABP2, FUT9, LPIN1, NRXN1, LHX9, MDGA2, MAN1A1, PENK, ATF6B, TTC9, AHI1, SMIM8, SYNDIG1, FTMT, MORN4, ATP2B4, PLEKHO1, DUSP5, MCUR1, NDUFAB1, TINAG, FGF12, CDO1, NFIL3, CENPQ, ZP4, NEXMIF, ADCY1, IGF1R, SPRED2, CKAP5, ARPP21, SST, ENOX2, VMO1, MYBPC2, PPM1E, TMC1, CLVS1, MAB21L2, TSPAN2, ANO6, S100A3, CFAP20, PRKAB1, UNC13C, NRG1, PNMA2, F2R, KLHL5, ACSL6, SUV39H2, LDHA, SLC25A6, TCP1, ERCC4, NUTM1, PPP2R5E, HEY1, NELL1, FCAR, RNF125, FANCM, OR6K2, UNC45A, CHMP4C, NUDT7, ERC1, MYO5B, GNB5, SLC25A53, TRAPPC13, ST8SIA4, SPINK14, PAX4, BCL2L11, VAMP1, ROBO2, LRRK1, LRRC40, GATAD2A, NACA, FAM163A, HLTF, RIMKLA, NMUR2, CPE, WDR12, EPB42, WNT2, TTLL7, PEX11B, CELF3, PDE1C, TACR3, TEKTL1, FTH1, SNX16, OLFM2, OPRM1, REV3L, ANXA8, SAMD14, MYCBP, PCNX2, AKR1C1, B3GAT2, CEBPD, TMEM79, CNTN4, CRYBG1, OPRK1, KCNB2, ABCC2, NDUFC2, SEMA6A, GPR26, TOX3, SLC35F4, HTRA1, STMN4, GPX2, NQO1, IGBP1, TNFRSF9, STING1, TMLHE, TRIM67, ANK2, TMCC3, SEMA6D, TCN1, CPNE8, ARID5A, AGR2, EXOC5, ELL3, PLCB3, XRCC6, KHDRBS2, ENTPD4, CHRNA1, LONP1, ZNF184, SLC17A8, PRL, CPA6, DIABLO, PUS7, KCNAB2, METTL16, TESC, SLC16A2, SLC27A6, EFNA5, DCLK1, TRAF3, GRPR, SERTM1, MGAT5, DGKI, DZANK1, SLC24A2, TMEM217, CXCR2, TRIM10, NGFR, AUH, DDO, CWH43, ISLR2, QRFPR, DCTN1, ARHGAP20, NR0B1, MTERF2, ARHGAP36, NR1H4, LARP1B, PCDH7, OGDHL, SNX7, GPR158, MYO7A, HAUS5, FABP7, TAF4B, HAL, MT-ND2, GRIP1, ARL1, BEND6, BPHL, NNT, ZFYVE1, VSIG10L, THY1, ENSA, RAB3D, AGPAT4, NOG, PHF20, KCNJ3, ACOX1, WDR87, CLDN10, SMARCA4, PDCD10, DGKB, CASP12, FAM81A, PIGP, HSDL2, GJD2, BAALC, TIGAR, GREM1, CRNN, ICA1L, HOXD12, TRIM42, TMOD1, NTRK1, KRT24, HS6ST1, CACNA2D2, ACSL3, KCNQ3, SLC68A1, TBC1D8, ATP2B2, SACK1D, REXO5, GSTZ1, PIEZO2, CHGA, MAGI3, DSTYK, KRT34, PIP4P2, BOK, CDKN2B, CNTN6, PVR, ZNF692, GABRB2, SPHK1, PAQR9, KCNIP3, SYNDIG1L, ATP5F1A, PCSK6, CORO2A, TTC39B, HEATR5B, TET1, LRIT3, NRSN1, REEP4, APBA1, COL10A1, PSEN2, CDK2, GPR161, MYO9A, NGEF, CAPN5, TMED5, RERG, AASDHPPT, ATP6V1A, FMNL1, HDC, PKNOX2, STRADB, IL1B, MAP3K3, PIK3R1, HEBP2, MPC2, ARHGEF12, ORC2, HPSE2, LINGO2, CCDC18, EBF3, HPDL, RNF214, ZNF646, ATP5PD, RASA1, COMMD10, ERMP1, ADCY9, BACE2, CLCN3, SLC5A9, SLC9A9, KLC4, HCN2, PLEKHA5, KCNC3, DNM1L, MED23, UGT1A3, SLC35B1, GADD45G, ALDH18A1, RASGRP1, BCAS4, CASP9, KCNIP2, PLA2G7, SYNJ1, RAB24, RPH3A, POF1B, TM6SF1, HIP1, FCER2, APOBEC1, STEAP2, RHOT1, CLEC18A, PLEKHD1, FEM1B, NDUFS3, KIF5A, ATP6AP2, SPOCK3, ADAM22, TBPL2, DNAJC12, PCDH11X, HTR2B, FAM149A, MIGA2, VEZT, RRAGD, SLC66A3, TMEFF1, SLC16A1, ATP1B4, ZFAND5, NUDT14, ATP6V0A2, USP45, ODF1, YWHAQ, ITGA3, MYH10, ABHD16A, ELL2, STXBP6, CLASP2, HEATR5A, GABARAPL1, MDH1, PEX5L, FRZB, ATP2B1, IL31RA, POP5, TMEM132D, TMEM178A, KCNT2, HTR1B, OTUD7A, NEFM, NIBAN2, LARP6, GABRR1, FOLR2, AGFG2, TPSG1, SLC45A1, P2RY1, PDE4B, FBXO21, VILL, CHRM4, MMP15, NUTF2, TNFRSF25, GADD45GIP1, COMP, SGPP2, FRAS1, SUCLA2, POFUT4, RFLNA, CAMK1D, KCNC1, BMP4, RELA, DNAJB5, ENDOG, ABCB5, LGR5, SCYL1, ANKRD13D, KCNB1, PCNX1, UTP15, LHFPL1, SNX6, EPHA5, PFKP, PATE2, SLC2A13, PAPPA2, TENM3, TMEM45B, CHORDC1, WASHC5, TRAPPC3L, PDE11A, MFSD8, BMPR2, CCDC141, ACTA1, SERPINI1, CSRNP3, SLC4A4, TSPO2, CRYBA4, ABCA6, HK1, PSMA8, ATP7B, GLRX3, ZMIZ1, SLC25A12, BRSK1, STAT6, SEPTIN6, MRPL14, CNNM1, CABP1, MEDAG, RMI1, CDKN3, UPK2, CARMIL3, JAGN1, ATP6V1H, MMS22L, FST, NTN1, MCTP1, SCAMP3, CSMD1, SOCS4, ABR, GCNT3, STX1B, TYR, POMGNT2, XIRP1, NPTX1, HDAC11, AK5, ATP8B2, RFTN1, RAP2C, AWAT2, PDK3, LONRF2, RAPGEF4, SLTM, HSPH1, TBX19, SMS, EXTL2, PHF24, NMS, WASF2, PLEKHA8, KAT2A, CASK, SERPINA3, BCL6, RCAN1, KIF3A, HIF1AN, TMX2, FBXO31, RUSC1, CKMT1A, ATP5MF, VIP, CLU, NIT1, SYT9, IL6, FAM234B, LOXHD1, BMX, TXN, PFKFB1, GOT1, FRMPD1, BRI3BP, IFFO1, P2RX6, PROM1, JAK1, MKI67, GSG1, ANKRD34B, ATP12A, MYO1D, KCNK3, NXF2B, MSH2, DCC, EHD1, GDF3, GMNN, TAS2R40, SKOR2, BDNF, NAPB, PCLO, CALB2, KLHL14, NKAIN3, BAIAP2L1, UNC45B, MAP9, TSPAN17, IL26, FBXO41, SLC1A4, NDFIP2, UGT1A10, MROH2A, DNAJA1, RPA2, RPS3, SPIRE2, SLC34A1, KCNH7, ACBD7, RIN3, CHID1, ABHD5, IGLON5, OR1N2, TRAPPC14, GLP2R, PIGH, KCNH6, SCRN1, GPR85, GCC2, GPR63, MOS, EXOC4, GOT2, KCNG3, BACH1, ZYX, COQ10B, STXBP5, POLG, PTGS2, HERC1, ACAA2, TP53BP2, ARNT2, MFAP3L, TMEM74, MGAT4A, INSR, DIRAS2, ANKRD35, TECPR2, NSL1, PIP5KL1, ATP1A1, MYCBP2, PADI1, UQCRB, FER1L6, CEP97, CRLF3, RAB3IP, GRK7, KCNG4, DYNC1LI1, NRXN2, ELAPOR2, ABHD4, FLRT3, RAB27B, DHRS4, HEY2, SLITRK5, ZFHX3, ANO2, SPP2, CACNG3, MSC, NUP50, GCSH, RIMS1, ASL, RUNX2, KCNA4, KBTBD3, TGFB1, PTH1R, CADPS, FASTKD2, PRLHR, LTA4H, ACO2, DCBLD2, ASAP1, FGF9, BACE1, RIC8B, RABGAP1L, ARHGAP18, TBX20, EPHB6, CDS1, TOMM40, DIRAS3, LHFPL5, MYO7B, FRMPD4, SLC37A1, GABBR1, ERICH3, PLEKHF1, TRPV2, FAM20A, FRK, KRT20, ITSN2, MAML3, OR8D1, ALDH5A1, RTRAF, TBC1D30, PPP1R1A, GAREM1, SEMA3E, EPHB1, RDH12, PLA2G12B, ATP6V1G2, USP8, SLC2A8, KITLG, FEZ1, HEXA, CDKN2D, DAAM1, MEST, FOXA2, NEU3, MCHR2, FZD3, KCTD9, PHTF1, RPS6KC1, PACSIN1, PRDM12, LAMTOR2, AGPAT1, FITM2, LYZ, SLITRK3, MISP3, SMPDL3B, FSD1L, HSPA8, GUCY1B1, ZMAT4, CCDC60, PHLPP2, LHFPL7, BGN, SLC8A2, SPACA1, ACOT13, STIM1, SLCO5A1, ADAM11, EFCAB3, CYP2E1, CD244, WIPF3, TFRC, S100A14, AP3M2, DGKA, MAP4K2, PRKG1, CYB5R1, RGS7, CALN1, LZTS1, CAND1, GGPS1, EGR2, G6PC2, PATE1, SMPD3, PRUNE2, LPCAT3, AMHR2, SUZ12, B4GAT1, RINT1, MRPS35, LACTBL1, IZUMO3, NRDC, GSTT1, HSPA4L, CYP7A1, GAL, CCDC166, TFAP2D, PPTC7, GPR15, KCNIP1, UNC13A, MYO16, CACNA1C, NME8, NAA10, PLEKHA1, CPEB3, PPM1J, ASAH2, SPRED3, MPPED2, ZDHHC13, TANC1, RPN1, NEFL, IL17RA, IQSEC3, ATP5MC3, CRYBG2, KDM1B, GNPNAT1, CALB1, KCNJ6, GNG4, PAPOLG, JUN, DDHD1, FBXW5, UBE2O, FAM219B, RHPN1, RAB3A, TMC7, STAT5A, GARRE1, TBX3, RGMB, RGL1, TMOD2, SLC6A2, SLC7A8, AVPI1, LRPPRC, YJEFN3, KCNG2, TMEM200A, KCNH8, JAKMIP1, GNPTAB
Column: Table_1.XLSX-ALL_DIFF_EXP_GENES_FDR_0_05-Gene_Symbol
Caption: ANOVA p values for main factor effects and 3-way interactions can be found in **Supplementary Data File 1**  Log2 fold change gene expression values (tail amputation vs. sham controls) in both treatment age groups and at each time point after, and 3-way ANOVA p values for all differentially expressed DRG transcripts identified in Clusters A and B and associated with inflammatory and neuropathic pain  Click here for additional data file

Paper: PMC6760028
